Paper: PMC3944638
Gene lists read by software from the paper's tables and supplementary files (Rummagene). Names were converted to human gene symbols, whatever the organism studied; row order is not kept.

Column: tp20148x4.xls-Sheet0-Supplementary_Table_4_Ingenuity_Upstream_Regulators
Caption: Click here for additional data file
Genes (52): CXCR4, CXCL12, ADIPOQ, NPY, CRHBP, TLX1, CYP11A1, IL1RN, GSK3B, GHRH, GSK3A, EPO, ID1, TGFB1, CARTPT, ID3, HTR2C, GPX1, THRA, TNF, C1QL1, BDNF, AGTR1, EGR1, NTF3, DLX2, GSX2, MAP2K1, PRL, POMC, SPRY2, LHX1, NTRK2, HTT, LEP, TLX3, SIM1, MAP2K2, SPRY1, KCNMA1, PPP3CA, ASCL1, REST, PROX1, CNR1, GHR, STAR, NRTN, LHX5, GHRL, RELN, OXT

Column: tp20148x2.xls-High-SCZ_and_High-BP_vs_Low-Unnamed_32
Caption: Click here for additional data file
Genes (52): MAPKAPK3, NEUROD6, KCNK1, PPFIBP1, GAD1, TMEM151B, TAGLN2, DUSP6, GABRD, CRHBP, GFRA2, NMU, MT1M, ANGPTL4, TOLLIP, ARG2, MAP2K4, TOMM22, YBX3, NELL1, RAB13, IL1R1, HIVEP2, RGS4, PALLD, ZMAT4, TIMM17A, RAB31, STOM, CDH8, PDK2, RITA1, RASGRF1, EDN1, SLC29A1, MT1X, THY1, BAG3, CRH, ETV5, SDC4, TNFSF10, WWTR1, CORO1A, LRRTM4, KAZN, ADAM11, PNOC, PLCL2, GNB5, SST, AP1S1

Column: tp20148x2.xls-High-SCZ_and_High-BP_vs_Low-Unnamed_34
Caption: Click here for additional data file
Genes (53): BAG3, MAPKAPK3, GFRA2, LRRTM4, TMEM151B, MT1M, AP1S1, SLC29A1, NELL1, RITA1, KAZN, ADAM11, PLCL2, RAB31, FAM107A, STOM, CRH, DUSP6, ANGPTL4, SST, PPFIBP1, CDH8, ETV5, TOMM22, CORO1A, SDC4, CRHBP, GAD1, ZMAT4, RAB13, MT1X, IL1R1, PNOC, GNB5, YBX3, RGS4, MAP2K4, THY1, PALLD, HIVEP2, GABRD, ARG2, WWTR1, TOLLIP, NMU, NEUROD6, EDN1, RASGRF1, PDK2, TIMM17A, TAGLN2, TNFSF10, KCNK1
